Paper: PMC10861559
Gene lists read by software from the paper's tables and supplementary files (Rummagene). Names were converted to human gene symbols, whatever the organism studied; row order is not kept.

Column: 41419_2024_6531_MOESM1_ESM.pdf-16-Gene_name
Genes (12): DNM1L, COX6C, BCL2, SDHC, MFN1, SOD1, ATP5PB, MFN2, OPA1, UQCRC1, NDUFAB1, GUSB
